Source: Rummagene, which extracts columns of genes from supplementary tables. Genes are given as human symbols even where the study used another organism, and not in the table's order.

Genes (7): CCL2 CRP IL10 IL17A IL2 IL4 IL6
Column: fped-13-1482029.nxml-Table_1-Cytokines

Paper: PMC11880017
